Paper: PMC7809491 (part 2 of 2)
Gene lists read by software from the paper's tables and supplementary files (Rummagene). Names were converted to human gene symbols, whatever the organism studied; row order is not kept.

Column: 41598_2020_80263_MOESM3_ESM.xlsx-dn_Cystic_vs_Solid-Cystic_vs_Solid_down-regulated_genes
Caption: which 2190 were up-regulated and 1144 were down-regulated in the cystic HBs (Supplementary Table **S3**)  Supplementary Information 3
Genes (1129): KCNJ3 KDM4C ASTN1 NXPH3 CACNA1A NECAP1 LRFN4 TMEM170B PLXNA3 KCNJ9 PPP1R3F PAXIP1 BCL9 BIN1 DZIP3 H1-0 CYP26B1 CAMKK2 CAMKK1 MEIG1 WASF3 TAGLN3 RAP1GAP RABL6 WBP2 DNER TBC1D16 UNCX MGAT5B SCN4B TLX3 ATP1A1 NTM HMGCS1 XYLT1 EPDR1 LMTK3 RND2 GRIA2 CABLES2 ZFHX2 STMN2 SLC25A23 PLXNC1 FCHO1 GABBR2 CC2D1A ZFYVE28 NIPAL3 ID4 N4BP3 PEG3 GPR162 NALCN PIGZ FAM131B EPHA7 ST18 MACROD1 ATL1 TCEAL5 TNRC6B MID1IP1 SYT7 TSGA10 ATP6V0E2 GPC1 HPX DUSP8 SNN BCL6 HSPA1B PLXNA4 TSPYL2 CAMK2D RSRC1 SLC32A1 FAM81B PCNX2 LZTS3 DPF1 ARHGEF10L SLX4 GALNT9 SPOP DMTN CCNJL R3HDM1 SS18L1 NARS1 ADGRB3 NEUROD1 PRKCE CHST8 HOOK1 HMGA1 EZH1 CCDC184 NRG2 PRKACB PFKM SPP1 MRAP2 INSM1 SLC45A1 IFI44L KIF1A CNTN6 SCG3 SHISA4 GALNT12 LEMD1 GRIK3 NSF CPEB3 ROPN1B MPP3 TMEM130 FAM135B TTBK1 INSIG1 ATCAY CDH7 ANKRD34A RALGDS CRMP1 PRR35 WFDC1 ARHGAP21 FBXO31 TMEM120B TLN2 SEMA3G TMEM145 TPRN LCN15 CLIP2 ACKR2 PCBP4 TLX2 AQP4 MAPK4 RAB40C PTGES3L RTN4R ROBO2 SERPINE2 PTPRZ1 STK32A TMEM132E ZP2 MTSS2 RGS11 ACOT4 PRR12 CEND1 TNFRSF18 RTL5 SBK1 GAS7 FSD1 GALNT17 ARRB2 PPM1K NPIPA7 MEGF9 PKNOX2 GRIA1 ATP1B2 RPS6KA4 SYT3 PISD KCNQ2 PTCHD1 SH3GL2 CSDC2 SERINC1 BEX4 ELK1 CTNNA2 KIAA0513 KIFC2 RUNX1T1 RNF146 HPS4 SPOCK1 SLC8A2 FAM153A SPEG ARHGEF4 RTN1 MINAR1 NMNAT2 PTPRN GLUL CLSTN3 EPB41L5 ASH1L SEMA7A MAP3K9 PORCN ARHGDIG CNKSR1 SLC22A31 CLUH SPTBN2 DPYSL4 CABLES1 SEPTIN3 CAPN15 ANKRD9 L1CAM DCUN1D2 ULK3 PLK5 C1QL1 B4GALT6 RNF44 ASGR1 DHDDS HPCAL1 GARIN1B ACSF2 INPP5F RAB3A GLS2 OSBPL6 PEG10 FGFR4 CYRIB TMEM179 SHISAL1 CES4A IGIP CEP170B CADPS PYGB GPM6B YWHAG COL8A2 PRAG1 TUFT1 NAPA ADGRV1 CLK4 TIMP4 STX1B MAP2K4 XKR7 IL17D GLCE ACVR1B NLGN2 MAB21L1 CBLN3 NPPB SCG5 SLC6A12 AP3B2 EXPH5 PARD6A CELSR3 CFAP45 GAP43 RB1CC1 PLA2G4B MADD SNPH NAP1L3 DHRS13 KIF26B HYDIN ATP8B2 TJP2 CFAP53 SYT1 MFN1 KCNN1 WNT5A MAPT INA GDAP1 CDK16 MEIS1 FOXO4 NOXA1 SLC25A18 OTUD3 KCND2 CACNG7 URAD NSG2 SYT13 KLC2 PROZ BEX1 CLUL1 SPTBN4 PTCH1 PTGES2 TENM3 KCNK1 NREP TPCN1 INPP5J PIN1 TMEM175 PRUNE2 PPP3CB CCDC144A STMN4 BARHL1 MAP6D1 ELAVL4 ATP1A3 THUMPD2 DOK7 ZIC4 CAMK2B VSNL1 HIPK1 NAPB DLG1 RNF144A NSUN5 ZDBF2 TUBB2A NLGN3 FAM131C BDNF RHBDL1 INPP4A SNURF PRNP ADAM11 ACSL6 USP2 IL4I1 TRMT9B CARD19 PDE1A DTNA RNF112 SALL2 SYT11 MRGPRF SPINT2 SPTAN1 TRIM50 SYNGR1 CBS NUDT11 RAMP1 CDK14 GRB7 H2AC25 CNNM4 CIART ARHGAP39 GDF10 DYNC1I1 AKT2 BTBD17 LGI2 IL16 MIEF2 SLC26A5 ZBTB18 AFMID BOP1 IFIT1 MLLT1 SH2B2 KCNMB2 GPR155 ANKRD28 AHNAK2 GCOM1 RASL10A DOP1B STAM ZNF273 RASGEF1C COL13A1 LRP3 ZNF704 HEPACAM SIDT1 ARPP21 FAM181B HR SLC36A1 NPFFR1 ATP1A2 SRRM4 MX1 SFXN1 ACAP3 ZNF441 MCF2L CELF3 CDH22 NXNL2 GPR137C ZIC5 RBSN PRKCG EPHB6 EHD1 ECHDC2 GAD1 MAP3K10 MAPK8IP1 KIF5C NDRG2 DUSP9 GABRA2 PCSK1N PPARGC1B STXBP5L PHGDH ACOT2 PLCB4 PCSK2 TNNC1 TSPAN9 SCRT1 ENHO NOMO2 DUSP26 SYP NCOA2 RHBG STON1-GTF2A1L APBA1 RBFOX3 CNTN4 SHISA7 PAK1 LGI1 LETM2 BSN LRRC4B ROGDI MAN1C1 NLGN4X AJM1 P2RX4 ZBTB7A CNTNAP4 SMPD3 FBXO44 TERF2IP BRSK2 LMTK2 COXFA4L3 SLC68A1 ALS2 TBC1D25 EEIG2 BEGAIN CNTNAP1 TYRO3 CA11 NR4A3 MAP1A TCEAL2 TUBB2B PDE4B CAMSAP1 FAAP100 TMEM178A CARMIL1 GRINA PIM2 SLC10A7 NRXN2 GNA11 SLC1A6 KIF5A PLGLB1 DIXDC1 SLC8A3 TMCC2 IL1B OXCT1 MAGIX PANX2 CAMK2G ATP7B RPS6KA1 ALAS1 BEX2 POLB CKB PTDSS2 AMIGO1 RTF1 UNC80 CCNF TRIM11 UBASH3B BICDL1 BACH2 IFNLR1 RAB11FIP4 RNF17 TRIM2 TCEAL6 ASIC1 GPR158 PAIP2B LIN7C MPP2 MYBPC1 BRD1 PFN2 PDXP PDZD4 ZIC1 ST8SIA3 GRAMD1B CDH2 RUNDC3A CHN2 ABCC5 WHRN DBI ANKRD27 PODXL2 DAB2IP MTO1 GMPR ST3GAL5 ARVCF NAP1L2 REEP1 DOCK3 VSIG10L SYCE3 CA10 TSPYL1 ABLIM1 ZIC2 NCS1 UCHL1 TRMT11 LRRC37B DEF8 CDK5R1 AQP3 PC ADD3 RNF208 RESP18 FLYWCH1 NCDN CMTR1 CCDC136 DHCR24 WIPF3 ANKRD2 TMEM240 MLC1 PKD1 CFAP298 GNAZ RTN4 CDHR1 HACD2 HID1 KCTD2 RIDA CSPG5 GLT1D1 PACSIN1 VAMP2 SRGAP3 NKAIN4 ATP2B2 HEATR4 SPIN2A SERF1B SFXN5 MAP6 DAB1 PLA2G5 CAMK4 SLC22A17 LUC7L3 TMEM121B SYT4 CUX1 PLCXD3 SPOCK2 MTCL2 LDHD LRFN1 OBSCN ADCY2 CLEC5A JARID2 MTMR1 RARRES1 AMPH CACNA1E KCNH2 CHAMP1 MYCBP2 ANKRD46 RET KNDC1 MRAS CPEB1 GOT1 SNAP91 TTYH1 MAPK9 CARMIL3 PNMA1 PDIA2 FAM107A MGAT3 PAH VPS53 GADD45G YPEL4 LPCAT4 PSAT1 KBTBD12 TSPAN7 FOXN3 ARHGAP44 CST3 SLC43A2 KASH5 PREPL KCNAB2 NT5M FXYD1 SHISA6 KIAA1549L ZNF521 TNR ACD MGLL CHD5 FAM167A NRXN1 UNC13A SPINT1 RIMS4 FRMPD3 KCND1 TSPAN11 CAPRIN2 MYOT DIRAS2 POMGNT2 POU2F1 ZNF689 ANK3 ANK2 RIT2 TLL1 IGSF8 NOVA1 MAP1LC3A NFIA MICU3 FAM234B EPB41L3 RIMS3 PPP3CA SPRY2 CRAMP1 SSX2IP HACE1 NPTN TLE2 AHCYL1 CHGB ADRA1A NHERF1 SYNE1 CEP170 KIF3C ADCY1 MOAP1 CCSAP CHRNB2 KCNJ12 CBFA2T3 MZT2A ATP1B1 CXXC5 RIMS2 LINGO3 MCU SCG2 WSCD1 NBEA FAT2 MAGEE1 TUBB4A ST6GAL2 KCNG1 LRRC20 NUAK2 FMNL2 PITPNM3 CALM3 CCDC88B FNDC10 OSBPL11 TUBE1 METTL21C H2BC18 CTSF SLC22A15 GLCCI1 FASN CACNA1B SCRN1 ARFGEF3 JAKMIP2 MAPKBP1 EPB41L4B ZNF337 VAT1L PLCH2 SNAP25 DNM1 PPM1H PCK1 ATP8A2 MT-CO1 PPA1 KCNC1 IFI6 MAP7 SLC25A22 KRT31 LIMK1 MYL7 CNTN1 ZNF536 APBA2 CPLX1 EOMES OGDHL BRINP1 KCNJ10 PATJ SELENOO UBTD2 TSPYL4 DPP6 AVPI1 IGFBPL1 LIMA1 H1-2 IGSF21 CCDC85C SCN1B LAMP5 SCN2B ZCCHC12 RAB33A NIPSNAP1 MCRIP2 GABARAPL1 DIP2B PSD3 KCNK3 GABBR1 NRCAM KLHDC9 ZNF318 OLR1 SLC29A2 ZNF774 PRKCB SV2A PPP2R2C BAALC MVD ADD2 GRM4 PCP4 C9orf72 CH25H FIBIN DYNLL2 OPRL1 RGMB LGR4 FAIM2 TAFA5 PGBD5 ATP9A TTLL12 MT3 MPP7 TCEAL7 REV1 SLC38A1 CPNE9 CTNNBIP1 LGI4 SMARCD2 CBX7 SOWAHA ASIC3 ZSWIM5 ELOVL4 CELF4 WSCD2 PDK2 APBB1 ARK2C NPTX1 TMEM51 C2CD5 IFFO2 HMGCR L3MBTL1 DIO2 KLF15 CCDC38 KLHL3 BMERB1 DNAJC12 USP27X FAAH GPM6A GOLGA8A CADPS2 GPRIN1 GFPT2 TRIM3 PRKAR1B CDIP1 SRGAP2 RIMKLA CDR2L BMPER PRRT4 CDH3 CRTC1 CPLX3 CLCN4 HPCAL4 SCN2A QDPR RNF122 ELN PRMT7 FAM241B KREMEN1 IGLON5 ETNPPL ATP6V1A GOLGA7B ZDHHC11B STUM FAM50B AQP7 RNF182 ANK1 PDE4DIP SP140 KCNT1 BRICD5 SCN3A EPHB1 LYNX1 GATM CALB2 ADGRL1 CCDC177 CPEB4 APLP2 AMER2 PPIP5K1 SRCIN1 TBC1D3G PGP STX1A CPNE6 KAZN TSPOAP1 SYNDIG1 NYAP1 PER3 CORO2B B4GALNT4 MTCL1 FOXRED2 SCAMP5 ABCD2 MT1X TSPAN5 FN3K ABCA3 TRIM9 SCN3B TAOK3 FBXO2 TEX2 LSAMP PCBP3 BTBD8 ADAM22 ANKRD35 SFI1 PPP3R1 PIK3CB ADORA1 RGMA MAPK8IP3 SEPTIN6 MT-ND2 FBXW7 ATP2B3 TOP6BL TIGD3 MORC3 RAB26 SLC17A7 CLIP3 SLC4A10 FZD7 ATG9A PPP2R2B FAM156A EN2 TRANK1 PCLO ITPR1 ZNF57 STXBP1 MAPRE3 MICU1 TBC1D9 CBLN1 PHACTR3 SELL GALNT5 MACIR C3orf18 TFAP2E KBTBD6 SCD5 NDP SLC24A3 PLEKHA6 WNT3 CADM3 CACNA1I RLN2 RASGRF1 KCNA1 ASIC2 BRSK1 NRIP3 ABTB1 PAK6 ATP6V1B2 GRIN2C DAAM1 ALDH1A1 SORL1 TULP4 KIF3A CCDC110 RIMS1 MAP3K4 FAM110B CLSTN1 IGF2BP2 VWC2 CRTAM SYBU SCGN NCAM1 PPP2R5B GRIK2 KCTD6 MDGA1 ALDH1L1 SAMD14 CERS1 SLC6A17 CLIP1 RNF41 SMG1 NRXN3 TRIM7 SCNN1D DAO NPTXR DLGAP3 CHD7 NKAIN1 BARHL2 FNDC5 SLC16A9 GABRB3 DGKQ CDC42BPG DPF3 ABHD6 DCXR GPRASP1 ACHE HES7 EVI5L COX6B2 PNOC ASPNAT PIANP DCP1A ETV1 PELI2 PSD2 TOLLIP PLCXD2 FGF17 RADIL SIPA1L3 DCLK1 PTK2B REEP2 RAB37 TMEM52B GABRB2 TMEM151B KIF21B CDON DGKG ZFPM2 RAC3 RAP1GAP2 SNX30 UBE2QL1 PIRT MYT1 CGN FSTL5 KIF1B PVALB RAB6B NGB THRA SLC1A2 TPPP RRAGD AGT KLHL26 GNB5 CIT ALOX5 SREBF2 FBXO41 ERRFI1 ACVR2B PHYHIP CDH15 TGM1 TTC7B NISCH DOC2A SUN1 SNCB RETREG2 ZDHHC21 PKIB ABCA9 DACT1 KCND3 PNMA8A SLC1A3 FGF22 OTULINL SYTL1 SPIRE2 CHI3L1 FBXL6 DIRAS1 TMEM63C SV2B DNAJA4 SULT4A1 C5orf58 GARNL3 GNAO1 C1QTNF4 SYT12 BDH1 LSM14B CELF2 NCAN CDKN2D BCAN PPM1B EID2B PPFIA4 CALCB CALN1 FXYD2 GRIK5 NTNG1 TEF STMN3 CLASP2 SRRM3 TFR2 FMNL1 GDAP1L1 CELF5 FAM171A2 GCAT CELF1 MAOB NDRG4 DNAJC5 EEF1A2 AKAP6

Column: 41598_2020_80263_MOESM3_ESM.xlsx-dn_Cystic_vs_Solid-Unnamed_1
Caption: which 2190 were up-regulated and 1144 were down-regulated in the cystic HBs (Supplementary Table **S3**)  Supplementary Information 3
Genes (1111): PTGES3L PTCH1 WNT5A NRXN2 ZNF441 STUM SREBF2 SCN4B BMERB1 SPRY2 CLUH MPP2 ZNF318 PIN1 FAIM2 BTBD17 PDE1A TBC1D25 KCND3 TLX2 ALDH1A1 TTBK1 CCDC177 BEX1 ST8SIA3 RIMKLA ABTB1 PRRT4 AKT2 SLC25A22 CARD19 ASIC2 KCNQ2 TPCN1 EVI5L ASPNAT SP140 HPCAL4 FAT2 ZBTB7A APBA1 CBFA2T3 NDRG2 EEF1A2 SIDT1 PANX2 URAD SNCB DPF1 FBXO44 CLASP2 B4GALT6 PRKCB LRRC37B KIAA1549L NKAIN4 MACIR ADGRV1 PLEKHA6 NPTN C9orf72 TSPYL4 TPPP CNTN4 CAMK4 LCN15 ATP8B2 MAPKBP1 NRG2 CADM3 SELL STX1A ANKRD9 PPP2R2C ATP1A1 WFDC1 LZTS3 EXPH5 COL13A1 FOXO4 ARFGEF3 CNKSR1 GRIA2 ELN KBTBD6 PREPL UNCX CAMK2B CLK4 UCHL1 AQP7 SORL1 XYLT1 TUFT1 CXXC5 PIRT SLC17A7 CCDC136 THUMPD2 SLC10A7 REEP1 EPB41L4B ZIC5 L3MBTL1 PPP2R5B FZD7 RRAGD TRIM50 PDE4DIP SH2B2 SYT7 SPOCK1 RARRES1 ZNF521 FAM135B GNAO1 SS18L1 DCXR ARHGEF4 MRGPRF CEND1 NCS1 PDIA2 NOXA1 BEGAIN WHRN KASH5 ACAP3 CAMK2D IFI44L SYT4 NXNL2 FAAH PKIB VAMP2 PLCXD3 PTGES2 SLC1A3 SFI1 CDON MYL7 SPINT1 PLXNA3 CLIP2 CIT GALNT17 TSPOAP1 PAIP2B ACSL6 CHRNB2 MCRIP2 SLC1A6 TTC7B CCDC88B GOLGA8A TNFRSF18 OPRL1 TAOK3 ST6GAL2 CCDC110 RALGDS KCNJ10 MAP3K9 KLF15 ULK3 RBFOX3 NISCH SEMA7A DHDDS MRAS REEP2 TGM1 RB1CC1 ATL1 AMIGO1 SCGN KIF5A SYNDIG1 TRIM3 RNF41 FGF22 CLSTN1 SLC26A5 SCRN1 MAPK8IP1 AFMID DGKQ DGKG GARNL3 KCNJ3 KCNMB2 WASF3 DPYSL4 MDGA1 THRA CNTN6 SEPTIN6 TTLL12 DNM1 TOP6BL ATP1B2 MICU3 SLC38A1 STMN4 KIF5C METTL21C TCEAL7 PPP1R3F OLR1 CHD5 RASGEF1C BAALC MPP3 IGSF21 NRCAM H1-0 GPC1 IL1B KLHL3 CNNM4 CMTR1 GARIN1B TRMT11 TMEM132E MOAP1 ALAS1 ZNF704 KCND1 MISP3 TRANK1 CCDC184 BEX2 ZNF774 MYT1 RAMP1 PPM1B TSPAN5 PGP SRGAP3 HMGCR SCD5 MAP3K4 SLC8A2 SEMA3G CAMKK2 PPP3CB NAP1L3 SHISA7 DHRS13 DUSP9 RBSN H2BC18 STXBP5L AHNAK2 RGMB AHCYL1 GDAP1L1 CRMP1 SELENOO CELF1 ALDH1L1 ARVCF STMN2 PDE4B SYP WNT3 MAP6 CARMIL3 LYNX1 BIN1 ANK3 SLC1A2 CACNA1E KCNG1 FOXRED2 GALNT5 DMTN KCNK1 NRIP3 GABRB2 LIMA1 MAPK9 CAPN15 LRP3 ADRA1A GCAT MAPK4 CRTAM RSRC1 CYRIB IGFBPL1 QDPR PCP4 ATP9A ATP1A3 ACKR2 TLE2 SLC6A17 CAPRIN2 ATP7B SLX4 AJM1 RIDA TMEM130 CST3 MAOB SPTAN1 ANKRD46 AQP4 RNF122 MACROD1 SRRM4 MTSS2 SMG1 DIRAS1 SNX30 KDM4C POLB ZNF536 KCNN1 FMNL2 ELOVL4 BDH1 NPFFR1 LRFN4 ATP6V1B2 ENHO ELK1 SLC25A23 RLN2 RNF182 SLC45A1 COL8A2 ZFYVE28 CCSAP TLN2 PLCXD2 MID1IP1 MEIG1 JARID2 MPP7 LRRC4B DAAM1 NUDT11 SBK1 HPX KBTBD12 RAB40C MYBPC1 NALCN ZNF337 DNER C5orf58 RNF112 SCG3 GALNT9 CYP26B1 EZH1 FIBIN WIPF3 GRB7 AP3B2 CBX7 SMARCD2 CFAP298 HPCAL1 PIK3CB GPM6A ACSF2 NCDN HACE1 MGLL EPHB6 BARHL2 BMPER FBXO31 APBA2 KLC2 STX1B R3HDM1 RTN4 ROPN1B VWC2 RND2 LIN7C RNF146 CHGB DNAJC5 CA11 IL4I1 H2AC25 SPOP SIPA1L3 MICU1 CDH2 CTNNA2 KCNA1 EPB41L5 TSPAN9 PKNOX2 YPEL4 CUX1 SCG2 CADPS GALNT12 CAMSAP1 GLS2 ZDBF2 MIEF2 INPP5F PTK2B GRIN2C PHGDH KLHL26 TERF2IP ABCA3 HEATR4 PISD CPEB1 PAK1 SYBU UNC13A ATCAY EID2B FCHO1 SLC22A31 KNDC1 GLCE BEX4 ADGRL1 EEIG2 CPLX3 PRR35 KIF3C DIO2 SHISA4 MT3 PDZD4 PRKAR1B MFN1 TIGD3 RABL6 CABLES1 SHISA6 ATP1A2 HOOK1 ANKRD35 N4BP3 RHBG SCN3B ZSWIM5 ASIC1 MORC3 NAP1L2 HID1 FAM110B SYT11 CNTNAP4 ZP2 ST3GAL5 GFPT2 RET CNTN1 FAM167A PCSK2 KIF1A MAGEE1 VPS53 FXYD1 FAM153A CLUL1 CALCB REV1 ACVR2B RAB26 GRIA1 TMEM170B CDC42BPG FGF17 PYGB PODXL2 WBP2 DOC2A FLYWCH1 TAGLN3 DNAJA4 DIXDC1 EOMES FAM234B FBXL6 KCNT1 MLC1 TMEM120B NLGN2 PSAT1 ADD2 FSD1 MLLT1 GPR155 TSPAN11 SFXN5 LSM14B SLC36A1 SLC16A9 LAMP5 PPP2R2B CACNA1B DBI RNF17 CDH22 CACNA1I CELF3 SEPTIN3 RGS11 TRIM9 CABLES2 STMN3 PIANP ALS2 ETNPPL OTUD3 RIMS4 NSG2 DOP1B B4GALNT4 PTDSS2 RTL5 CCDC144A CCDC85C TAFA5 GABRB3 RTN4R SLC29A2 EPHB1 DOCK3 RAB11FIP4 SPP1 PPM1H GLCCI1 ZFPM2 MAP6D1 PDXP NRXN1 AVPI1 EPB41L3 LUC7L3 PRUNE2 ROBO2 FMNL1 KRT31 CDH7 TMEM175 ACOT2 GNA11 TUBB4A RAB37 TBC1D16 H1-2 CERS1 LGI1 KIF21B ADCY1 CTNNBIP1 IFFO2 MAP2K4 LGI4 LDHD NCAN BRINP1 ADAM22 MAP1A SFXN1 TCEAL2 CHAMP1 ECHDC2 COX6B2 TBC1D9 RNF208 CLCN4 FAM107A PVALB KCNC1 KCNJ9 FAM131C DYNLL2 SCAMP5 CACNA1A SPIRE2 RAB3A ASTN1 TSPAN7 CCDC38 VSIG10L SOWAHA PPP3R1 PRR12 ANK2 SLC43A2 MEGF9 PITPNM3 PC PLXNA4 SALL2 ATG9A GRM4 SYTL1 EHD1 NSUN5 LMTK3 NKAIN1 HIPK1 PATJ HACD2 FNDC5 HSPA1B FAM171A2 WSCD1 RPS6KA1 CLSTN3 FNDC10 KCNH2 TCEAL5 C1QTNF4 GABARAPL1 CALM3 MAPT CEP170B AKAP6 MAP3K10 NLGN3 ADORA1 SLC25A18 CADPS2 MAN1C1 C2CD5 SYNE1 ZNF273 SYT3 MGAT3 FBXW7 KREMEN1 GAD1 LIMK1 NUAK2 LETM2 ADD3 PCK1 BCL9 STAM BDNF IGSF8 PDK2 HEPACAM SLC22A17 TMEM52B PPP3CA HR GABRA2 NRXN3 NXPH3 ANKRD2 PLCH2 YWHAG DZIP3 SCN2A SERINC1 GPR158 GNB5 CBLN3 ROGDI JAKMIP2 KCND2 C1QL1 CBS STK32A PPARGC1B DUSP26 MGAT5B PCNX2 CNTNAP1 TOLLIP SYT1 MAP7 ELAVL4 KCNAB2 DNAJC12 NLGN4X DIP2B NOVA1 CSDC2 TNR XKR7 INSIG1 MTCL2 IL16 RAB6B DCLK1 PRKCG KAZN PFKM CELF5 ABLIM1 FOXN3 NPPB PIGZ CSPG5 SYNGR1 ZIC4 SSX2IP GOT1 DAB1 TMEM179 PHACTR3 IGIP NDRG4 BRD1 SCNN1D SCN1B MTCL1 CTSF CACNG7 ITPR1 LSAMP INPP4A PARD6A SCG5 GRIK2 KIF1B CALB2 PEG3 NMNAT2 CPNE6 GNAZ TMEM178A CRAMP1 PRKACB DPP6 BICDL1 CPLX1 DAO GMPR PTPRN P2RX4 MRAP2 SERPINE2 PNMA1 MAP1LC3A NT5M ARHGAP21 RIT2 MCF2L ACHE UBTD2 FAM131B AMPH SH3GL2 BCL6 OGDHL SHISAL1 TUBE1 RETREG2 KCNK3 RASGRF1 OSBPL11 EN2 KIFC2 TFR2 ABCA9 TMEM151B TJP2 FBXO2 TEF PELI2 SRRM3 INPP5J BSN MEIS1 FXYD2 ADAM11 FAM81B NPTX1 GPRASP1 CDIP1 ZFHX2 ACVR1B WSCD2 RADIL ALOX5 PACSIN1 SPTBN4 OBSCN CDK14 CELF4 ATP2B3 CCNF MCU NIPAL3 RAP1GAP NARS1 NIPSNAP1 MT1X FSTL5 MAPK8IP3 PCBP3 PLGLB1 TMEM240 PPIP5K1 NEUROD1 PER3 KCTD2 TUBB2A BRSK2 PCSK1N MYCBP2 NECAP1 UBASH3B ANKRD27 RAC3 SLC32A1 SLC4A10 NAPA ATP2B2 BARHL1 GRINA MYOT SULT4A1 DACT1 KIAA0513 SNPH NDP CELF2 KIF26B TPRN CDR2L PNMA8A PNOC PKD1 SERF1B ZCCHC12 PLA2G4B PPM1K GRIK3 ARHGEF10L NREP CLIP3 GOLGA7B AMER2 CC2D1A SLC24A3 CHST8 IFIT1 CEP170 TENM3 RIMS3 MZT2A TNRC6B PFN2 ETV1 ARHGDIG PPFIA4 DLG1 SCN3A SNAP25 TYRO3 CFAP45 PHYHIP C3orf18 NCAM1 NPTXR ARPP21 RIMS2 B4GAT1 CDKN2D ZDHHC11B BRSK1 TSGA10 PCBP4 CH25H PLXNC1 RAP1GAP2 CFAP53 SPOCK2 PRMT7 ERRFI1 ASIC3 DIRAS2 IFI6 ACOT4 ATP8A2 TMEM63C RGMA NSF DHCR24 MINAR1 INA LMTK2 ADGRB3 LRFN1 TSPYL2 FN3K PTCHD1 FAAP100 ARRB2 CPNE9 SNN LGR4 ID4 LEMD1 INSM1 ZNF57 ATP6V0E2 PEG10 CA10 HES7 SLC8A3 CORO2B NAPB IFNLR1 VAT1L MAPRE3 CPEB3 HPS4 NYAP1 RIMS1 RNF144A CELSR3 TMEM121B ASH1L TFAP2E ZIC1 POU2F1 SPIN2A ZNF689 TULP4 OTULINL KIF3A ADCY2 SPTBN2 CDK16 TRIM7 CHI3L1 KCNJ12 BCAN IGLON5 TEX2 PROZ TMEM145 CDH15 DAB2IP GCOM1 PLCB4 GAS7 STON1-GTF2A1L APLP2 PTPRZ1 MVD PAXIP1 MTO1 L1CAM SCN2B PRNP DOK7 GPR137C HYDIN HMGA1 EPDR1 SV2B CAMKK1 MX1 CALN1 GAP43 CDHR1 DLGAP3 CHD7 RNF44 ABHD6 ST18 SMPD3 GADD45G BRICD5 CKB TNNC1 FASN CCNJL FAM241B DUSP8 SUN1 CLIP1 DPF3 SLC22A15 PLA2G5 PGBD5 IGF2BP2 CRTC1 PSD3 RESP18 FRMPD3 RTF1 RHBDL1 GPR162 UBE2QL1 PAH GPM6B GRAMD1B SYT12 CARMIL1 TRIM2 MADD TUBB2B RASL10A CDK5R1 KCTD6 DEF8 LINGO3 SYCE3 OXCT1 NGB GABBR2 PIM2 GLT1D1 TMCC2 CPEB4 TRIM11 CAMK2G NR4A3 CBLN1 SPEG OSBPL6 ARHGAP39 SPINT2 ZIC2 RUNDC3A ASGR1 TMEM51 POMGNT2 TLL1 LPCAT4 ZBTB18 CDH3 SLC68A1 COXFA4L3 STXBP1 AQP3 SNAP91 IL17D NBEA NHERF1 EPHA7 SAMD14 SNURF ANKRD28 PRKCE CLEC5A MTMR1 ATP6V1A DYNC1I1 DCUN1D2 NFIA NTM VSNL1 TLX3 NCOA2 PPA1 SV2A TSPYL1 LRRC20 USP2 SLC6A12 PCLO APBB1 ARK2C ANK1 DTNA GABBR1 GDAP1 RAB33A GPRIN1 TRMT9B CIART FAM50B ZDHHC21 FAM181B PSD2 ABCC5 TTYH1 ARHGAP44 FGFR4 GATM LGI2 GRIK5 CES4A FBXO41 PORCN RPS6KA4 CGN SYT13 AGT UNC80 BACH2 TIMP4 GLUL ATP1B1 MAB21L1 ACD ABCD2 RUNX1T1 PLK5 KLHDC9 NTNG1 HMGCS1 RTN1
